Paper: PMC8281132
Gene lists read by software from the paper's tables and supplementary files (Rummagene). Names were converted to human gene symbols, whatever the organism studied; row order is not kept.

Column: fimmu-12-694055.nxml--Antigen
Genes (11): BTLA, CD14, CD4, CD8A, HAVCR2, LILRB2, LILRB4, NCAM1, PTPRC, TIGIT, VSIR
